Paper: PMC10169569
Gene lists read by software from the paper's tables and supplementary files (Rummagene). Names were converted to human gene symbols, whatever the organism studied; row order is not kept.

Column: DataSheet_1.docx-4-Primer
Caption: to avoid batch processing effects. Sequencing data from 89 HBV-HCC were obtained from TCGA. **Supplementary Table 1**  Click here for additional data file
Genes (7): CCL20, CCR6, FOXP3, G6PD, GAPDH, LGALS3, PINK1
